Paper: PMC9422020 (part 2 of 2)
Gene lists read by software from the paper's tables and supplementary files (Rummagene). Names were converted to human gene symbols, whatever the organism studied; row order is not kept.

Column: JHA2-3-804-s003.xlsx-data_3-Unnamed_1
Caption: We investigated the transcriptional expression of **1**  Supporting information  Click here for additional data file
Genes (1607): A2M, A4GALT, AARS1, ABCA2, ABCA9, ABCB1, ABCB9, ABCC3, ABCD2, ABHD12, ABHD14A-ACY1, ABI3, ABLIM3, ABRAXAS1, ABTB2, ACHE, ACKR3, ACKR4, ACP3, ACP5, ACSF2, ACSL1, ACTA2, ACTG1, ACTN1, ACTR5, ACVR2B, ACVRL1, ADAM10, ADAM11, ADAM8, ADAM9, ADAMTS1, ADAMTS15, ADAMTS17, ADAMTS2, ADAP1, ADCY1, ADD2, ADGRB3, ADGRE1, ADGRE2, ADGRG3, ADGRG5, ADM2, ADORA3, ADSS1, AFAP1, AFAP1L1, AFF2, AGBL5, AHR, AHSP, AIF1, AKR1B1, AKT1, AKT3, ALAS2, ALDH1A1, ALDH1A3, ALDH3B1, ALDH5A1, ALDOB, ALG1L2, ALPL, AMDHD2, AMOT, AMPD1, AMT, AMY1C, ANG, ANGPTL1, ANGPTL2, ANKFN1, ANKHD1-EIF4EBP3, ANKRD23, ANKRD24, ANKRD26, ANKRD29, ANKRD36B, ANOS1, ANPEP, ANXA1, ANXA2, ANXA2R, ANXA9, AOC1, APBA1, APBA2, APBB2, APOBEC3A, APOBEC3B, APOBEC3H, APOBR, APOC1, APOE, AQP3, AQP9, ARAP3, ARHGAP10, ARHGAP21, ARHGAP26, ARHGAP5, ARHGEF17, ARHGEF6, ARID5A, ARL4D, ARL5B, ARMC2, ARMCX6, ARNT2, ARRB1, ARRDC2, ARRDC3, ARSD, ARTN, ARX, ASAP2, ASB13, ASCL1, ASXL3, ATF3, ATG4A, ATMIN, ATP1B1, ATP2B1, ATP2C2, ATP5MJ, ATP6V0D1, ATP6V1C2, ATRNL1, AUTS2, AXIN2, AXL, B3GNT7, B4GALNT1, B4GALNT3, B4GALT1, BACE2, BAG5, BAIAP2, BAIAP3, BAMBI, BARX2, BATF, BATF2, BATF3, BCAM, BCAR3, BCL7A, BEND6, BEND7, BEST1, BIVM, BIVM-ERCC5, BLTP3B, BLVRA, BMPER, BNC2, BRD8, BRI3BP, BST1, BTBD19, BTC, BTG1, BTNL2, BUB3, C11orf21, C12orf75, C16orf54, C1QA, C1QB, C1QBP, C1QC, C1orf162, C2, C20orf204, C2CD4D, C3, C3AR1, C3orf52, C4BPB, C5AR1, CA1, CA2, CA8, CACNA1B, CACNA1C, CACNG6, CALCB, CALHM6, CALM1, CALR, CAMK1, CAPG, CAPN7, CARD6, CARD9, CASP7, CAVIN1, CAVIN4, CCDC136, CCDC144A, CCDC180, CCDC181, CCDC85B, CCDC9B, CCHCR1, CCL2, CCL25, CCL8, CCN2, CCND1, CCNE2, CCNK, CCR5, CD101, CD109, CD14, CD163, CD163L1, CD177, CD200R1, CD300E, CD300LF, CD36, CD3E, CD4, CD40, CD46, CD5L, CD69, CD72, CD79A, CD80, CD81, CD82, CD8B, CD93, CD96, CD99, CDA, CDC42EP1, CDC42EP2, CDH2, CDH4, CDHR1, CDK5R1, CDK6, CDKN2B, CDKN2C, CDYL2, CEBPD, CELSR2, CENPT, CEP128, CEP43, CEP68, CEP83, CERK, CES1, CETP, CFAP206, CFAP36, CFAP44, CFAP57, CFAP70, CFAP96, CFH, CFP, CGN, CHAD, CHADL, CHCHD7, CHD7, CHML, CHMP1B, CHN2, CHODL, CHRNA1, CHST10, CHST13, CIP2A, CITED2, CKB, CKMT1B, CLCN5, CLDN7, CLDND1, CLEC12A, CLEC4E, CLEC7A, CLIP2, CLIP4, CLNS1A, CLU, CMC2, CMIP, CMKLR1, CMTM2, CMTM3, CMTM8, CNIH2, CNR1, COA8, COL14A1, COL19A1, COL1A1, COL24A1, COL3A1, COL4A6, COL5A1, COL6A2, COL6A3, COL9A2, COLEC12, COPS8, CORO7, COTL1, COXFA4L2, CPAMD8, CPM, CPNE2, CPVL, CR1, CRB3, CREB5, CRIP1, CRIP2, CRISP3, CRISPLD2, CRYBB1, CRYBG3, CSF1, CSF1R, CSF2RA, CSF2RB, CSF3R, CSNK1G3, CSPG5, CSTA, CTBP2, CTDSPL, CTHRC1, CTNND1, CTSB, CTSF, CTSH, CTTNBP2NL, CUBN, CUL9, CUZD1, CX3CR1, CXADR, CXCL1, CXCL10, CXCL12, CXCL9, CXCR1, CXCR2, CXCR3, CXCR5, CYB5R5, CYBRD1, CYGB, CYP1B1, CYP27A1, CYP2C8, CYP4F3, CYRIB, DAAM2, DAB2, DACT1, DAP, DDIT3, DDIT4, DDT, DENND2C, DENND6B, DEPP1, DEPTOR, DERL2, DGAT2, DGKD, DGKH, DGKI, DHRS13, DHRS2, DHRS3, DHRS7, DIP2C, DISC1, DLEC1, DMKN, DMTN, DNAAF1, DNAAF2, DNAAF9, DNAJA4, DNAJB11, DNAJB5, DNAJB9, DNAJC12, DNPH1, DOCK1, DOCK10, DOCK5, DOK1, DOK2, DOP1B, DPCD, DPEP3, DPF3, DPP7, DPYSL2, DQX1, DSC2, DSE, DTNA, DTX4, DUSP1, DUSP10, DYNC2H1, DYRK2, DYSF, EBI3, EDA, EDIL3, EEF1G, EEF2KMT, EFCAB12, EFCAB6, EFHC1, EFNA1, EFNB2, EGR2, EGR3, EIF2D, EIF2S3, EIF3L, EIF4A3, EIF4B, EIF5, ELF3, ELFN2, EMILIN1, EMILIN2, EMP1, EMP2, EMP3, ENO2, ENO3, ENPP2, ENTPD3, ENTREP1, EPB41L2, EPB41L3, EPB41L4B, EPCAM, EPHA5, EPHB2, EPHB6, EPHX2, EPS8L1, EREG, ERG28, ERH, ERO1B, ESRP2, ETS2, ETV1, ETV7, EYA4, F2R, F2RL1, FABP3, FABP4, FADS3, FAM161A, FAM174B, FAM177A1, FAM184A, FAM20B, FAM20C, FAM222A, FAM47E-STBD1, FAM90A1, FANCD2, FAS, FBN1, FBN2, FBP1, FBXL16, FBXL4, FBXO25, FBXO5, FCAR, FCER1G, FCGR1A, FCGR2A, FCGR2C, FCGR3A, FCGR3B, FCN1, FCRL2, FCRL4, FEZF1, FFAR2, FGD6, FGF13, FGFR3, FGL2, FGR, FHL2, FIBIN, FILIP1L, FLNB, FLT3, FLVCR2, FMNL3, FNBP1, FNDC11, FNDC3B, FNIP2, FOLR2, FOSL1, FOXD4, FOXD4L1, FOXO3B, FPR1, FPR2, FRAS1, FRMD4B, FSBP, FSCN1, FST, FSTL5, FTH1, FURIN, FUT1, FUT6, FYB1, FYN, FZD1, FZD2, G0S2, GAB2, GABARAPL1, GABBR1, GADD45B, GADD45G, GAL3ST4, GALNT13, GALNT4, GAPT, GARIN2, GAS1, GASK1B, GATD1, GBP4, GBP5, GCC2, GCN1, GFRA2, GGH, GGT7, GIMAP1, GIMAP4, GIMAP5, GIMAP6, GIMAP7, GK5, GLCCI1, GLDC, GLMP, GLT1D1, GM2A, GNA15, GNAL, GNAZ, GNG2, GNGT2, GOLGA8O, GOLGA8Q, GOLM1, GP9, GPATCH11, GPCPD1, GPD1L, GPLD1, GPM6B, GPNMB, GPR137B, GPR146, GPR15, GPR153, GPR160, GPR173, GPR183, GPR25, GPR34, GPR37, GPR61, GPR63, GPRIN1, GPT2, GPX3, GPX7, GREB1, GRIA3, GRIK4, GRIK5, GRIN2B, GRM4, GRN, GSKIP, GSN, GTF2IRD1, GUCY1A1, GUCY1B1, GUCY2D, GYPA, GZMB, GZMH, H2AC6, H2BC21, HAGHL, HBA1, HBA2, HBB, HBE1, HBG2, HBM, HCAR2, HCK, HCN2, HCST, HEMK1, HERPUD1, HEXIM1, HEY1, HHIPL2, HID1, HIGD2A, HK3, HLA-DMB, HLA-DOA, HLA-DOB, HLA-DPB1, HLA-DQA2, HMGA1, HMGN5, HMOX1, HNMT, HOXB2, HP, HRH1, HRH2, HS2ST1, HSD11B1, HSP90AA1, HSP90B1, HSPA13, HSPA1B, HSPA4L, HSPA5, HSPB1, HTR2C, HTR4, HYKK, IBTK, ICAM4, ICAM5, ID1, ID2, IDH1, IER3, IFFO2, IFI27L2, IFI35, IFIT1, IFIT2, IFIT5, IFRD1, IFT140, IFT172, IFT70A, IFT80, IGL, IGSF6, IGSF9, IL13RA1, IL18, IL18RAP, IL1B, IL1R1, IL1RAP, IL21R, IL32, IL3RA, IL4R, IL6, ILDR2, INHBE, INPP4B, INSIG2, IPCEF1, IPO11, IQCB1, IQCC, IQCN, IQGAP2, IQSEC3, IRAG2, IRAK1BP1, IRF6, IRF8, ISOC1, ITGAM, ITGAX, ITGB1BP2, ITGB2, ITGB4, ITGB7, ITGBL1, ITPK1, ITPRIPL1, JAG1, JAG2, JAKMIP2, JAM3, JAML, JDP2, JMJD4, JRKL, JSRP1, JUNB, KAT7, KAZN, KCND3, KCNE3, KCNIP2, KCNJ10, KCNJ11, KCNJ15, KCNJ2, KCNJ5, KCNK13, KCNMA1, KCNMB2, KCNQ3, KCTD12, KCTD14, KIAA0513, KIAA1958, KIF13A, KIF5C, KIRREL1, KIT, KLF2, KLF4, KLHL13, KLHL15, KLHL42, KLHL5, KLHL6, KPNA2, KPNA5, KREMEN1, KY, KYNU, LAIR1, LAMA2, LAMP5, LARGE2, LARP1B, LAT2, LCP2, LEF1, LFNG, LGALS1, LGALS3BP, LGALS9, LGMN, LHX4, LIG3, LILRA1, LILRA2, LILRA5, LILRA6, LILRB2, LILRB3, LILRB4, LILRB5, LIMCH1, LIMS2, LIPG, LMNB1, LMO2, LMO3, LMTK1, LONRF3, LOXL3, LPAR1, LPAR5, LPCAT2, LRIG1, LRP2, LRP3, LRRC24, LRRC25, LRRC32, LRRC4C, LRRC59, LRRC7, LRRC70, LSAMP, LSR, LST1, LTA4H, LTB, LTBP1, LTBP3, LYL1, LYPLAL1, LYSMD3, LYZ, MACROD2, MAF, MAFB, MAGEA3, MAGEA6, MAGI2, MALRD1, MAMDC2, MAML3, MAMLD1, MANF, MAP1A, MAP1B, MAP1LC3B, MAP3K8, MAP9, MAPK12, MAPK8, MAPKBP1, MAPRE2, MARCHF11, MARCO, MATCAP2, MBOAT2, MCCC1, MCEMP1, MCL1, MCPH1, MCTP1, MDN1, ME1, MEAK7, MED6, MEFV, MEGF6, MEST, METRN, METRNL, METTL27, MEX3A, MGAM, MGAT2, MGAT3, MGAT5, MIA2, MIA3, MICAL2, MINDY3, MITF, MLANA, MLH1, MLLT3, MMP19, MMP25, MMP9, MNDA, MOB3B, MOCOS, MON1B, MPC1, MPHOSPH9, MRC2, MROH1, MROH2A, MRPL41, MRTFB, MS4A1, MS4A14, MS4A4A, MS4A6A, MS4A7, MSH5, MSL3, MSR1, MST1R, MSTN, MT1E, MT1F, MT1X, MT2A, MTMR6, MUL1, MXI1, MYB, MYBPC3, MYCL, MYEOV, MYF6, MYH10, MYH11, MYH15, MYL4, MYL9, MYLIP, MYO10, MYO1F, MYO1G, MYO7A, MYO9B, MYOM2, MYRIP, N4BP1, NBEA, NBPF8, NCAM1, NCKAP1, NCKAP5, NCR3LG1, NDRG2, NDUFAF3, NECTIN1, NECTIN2, NEDD8-MDP1, NEDD9, NEK6, NES, NEURL1, NFAM1, NFE2, NFE2L3, NFIA, NFIB, NHERF2, NICN1, NID1, NIN, NKTR, NLRC3, NLRP12, NLRP3, NLRP6, NME4, NME5, NOCT, NOP53, NOPCHAP1, NOTCH3, NPAS3, NPDC1, NPIPA5, NR5A2, NR6A1, NRIP1, NRN1, NRP1, NRP2, NRXN1, NSD2, NTRK1, NTRK3, NUAK1, NUAK2, NUDT11, NUMB, NUP88, NXF3, NXPE3, NXPH4, NYNRIN, OASL, OBSCN, OBSL1, OLA1, OLFML2B, OPTN, OR13A1, OSBPL10, OSBPL5, OSBPL6, OSCAR, OSGIN1, OTUD7A, OXCT1, P2RY1, P2RY12, P2RY13, P2RY2, P2RY8, P4HTM, PABPN1L, PADI2, PADI4, PAQR8, PARP15, PARVG, PASK, PAX5, PAXX, PBX1, PCDH1, PCDHB15, PCDHB4, PCDHGA12, PCDHGA2, PCDHGA9, PCK2, PCOLCE, PCSK1N, PCSK5, PCYOX1L, PDCD4, PDE6G, PDGFA, PDGFD, PDGFRB, PDGFRL, PDIA4, PDLIM1, PDLIM3, PEAR1, PFAS, PFKFB2, PFKP, PGBD5, PGLYRP1, PHIP, PHLDB1, PHLDB2, PHOSPHO1, PHRF1, PID1, PIF1, PIGZ, PIK3R5, PIP5K1B, PIPOX, PITPNM2, PIWIL4, PJA1, PKD1L1, PKP3, PLA2G7, PLAC1, PLAG1, PLAUR, PLCB2, PLCE1, PLCXD2, PLD1, PLD4, PLEKHG4B, PLEKHO2, PLK3, PLP2, PLPP2, PLXNA2, PLXNB1, PLXNB2, PLXND1, PMP22, PNP, PNPLA8, POC5, POP5, POT1, POU4F1, PPARG, PPM1H, PPP1R13B, PPP1R36, PPP2R5B, PPP4R1, PRAM1, PRCD, PRCP, PRICKLE1, PRICKLE4, PRKACA, PRKCA, PRKD1, PROS1, PROX1, PRSS16, PRTFDC1, PSD3, PSEN1, PSMC1, PSMD7, PSTPIP2, PTAFR, PTDSS2, PTGER4, PTGFR, PTGS1, PTK2, PTP4A1, PTPRC, PTPRQ, PTPRS, PTPRU, PTX3, PVR, PXDC1, PXDNL, PYGB, PYGL, PYHIN1, QPCT, RAB11FIP1, RAB15, RAB20, RAB27B, RAB31, RAB37, RAB39B, RAB3IL1, RACK1, RAP1B, RASAL2, RASGRP2, RASGRP4, RASL11A, RASSF4, RBM38, RBM6, RBP1, RCAN2, RCAN3, RCN3, RDH11, RDH13, REEP2, RGL1, RGS16, RGS18, RHBDD2, RHOB, RHOBTB1, RILP, RIMKLA, RIMS2, RIN3, RIPOR2, RNASE1, RNASE4, RNASE6, RND2, RND3, RNF103, RNF133, RNF139, RNF145, RNF166, RNF208, RNF217, RNFT1, RNPC3, ROBO3, RORC, RPL13A, RPL14, RPL18, RPL5, RPL6, RPLP2, RPS15, RPS19, RPS2, RPS3, RPS5, RPS9, RPSA, RPSA2, RRAD, RRP12, RTBDN, RTN2, RUBCNL, RUNDC3B, RUNX1T1, RYR1, S100A11, S100A12, S100A8, S100A9, S1PR2, SACK1H, SAMHD1, SASH1, SAT1, SAXO2, SBNO2, SCAI, SCARF1, SCIMP, SCIN, SCN1B, SCN2A, SCN8A, SCN9A, SCRN1, SCUBE1, SDC3, SDC4, SDSL, SEC24D, SEL1L3, SELENBP1, SELL, SEMA3D, SEMA6C, SEPHS2, SEPTIN5, SERPINA1, SERPINB8, SERPINE2, SERPINF1, SERPINF2, SERPING1, SERTAD3, SESN1, SESN2, SESN3, SEZ6L2, SF3B5, SFI1, SGCB, SH2D4A, SH3PXD2B, SHC1, SHC4, SIAH2, SIGLEC1, SIGLEC10, SIGLEC11, SIGLEC12, SIGLEC14, SIGLEC5, SIGLEC7, SIGLEC9, SIRPB2, SIX2, SLA, SLAIN1, SLC10A7, SLC11A1, SLC12A5, SLC12A7, SLC13A3, SLC16A10, SLC16A11, SLC16A14, SLC16A8, SLC17A8, SLC19A1, SLC1A3, SLC22A17, SLC22A23, SLC22A31, SLC24A4, SLC25A29, SLC25A41, SLC2A3, SLC35B1, SLC35B2, SLC35F1, SLC3A2, SLC43A2, SLC43A3, SLC44A1, SLC4A1, SLC4A4, SLC50A1, SLC5A6, SLC7A11, SLC7A5, SLC7A8, SLC9A9, SLCO1A2, SLCO2B1, SLCO4A1, SLFN5, SLIT1, SLITRK5, SLX1B, SMARCA1, SMARCD3, SMIM10, SMOX, SNX33, SNX6, SOBP, SOCS6, SOHLH2, SORBS2, SORCS1, SORL1, SORT1, SOWAHB, SOX4, SPAG6, SPATA6L, SPECC1, SPIC, SPICE1, SPINK5, SPIRE1, SPOCK2, SPON2, SPP1, SPRED1, SPRY2, SPRY4, SPTA1, SPTB, SPTLC2, SPTLC3, SPTSSA, SPX, SQLE, SRGAP1, SRGN, SRP54, SRPK3, SRSF12, SRSF7, SSBP4, SSX1, ST13, ST6GALNAC2, ST8SIA1, STAB1, STAC3, STARD13, STARD9, STAT4, STC2, STEAP1B, STEAP4, STMN3, STRA6, STRBP, STRC, STS, STX11, STXBP1, SUCLG2, SUCNR1, SULT1A2, SULT1A4, SULT1C2, SV2A, SV2B, SWAP70, SYCP3, SYNM, SYT11, SYT13, TACC1, TAGAP, TANC2, TAS1R1, TATDN3, TBC1D32, TBC1D4, TBC1D8, TBCEL, TBX15, TCEA2, TCEA3, TCEAL2, TCEAL9, TCF7, TCF7L1, TCTN2, TDRP, TEC, TENM1, TERF2IP, TES, TESC, TESMIN, TEX14, TGFB1, TGFBI, TGFBR3, TGIF1, TGM2, THBD, THBS4, THG1L, THRB, THSD1, TIFA, TIMP1, TIPARP, TIPE2, TJP3, TKT, TLCD3A, TLCD5, TLL2, TLN2, TLNRD1, TLR1, TLR2, TLR3, TLR4, TLR7, TLR8, TM6SF1, TMC4, TMCC2, TMEM121B, TMEM123, TMEM163, TMEM17, TMEM170A, TMEM176A, TMEM176B, TMEM184A, TMEM200A, TMEM229B, TMEM26, TMEM37, TMEM47, TMEM50B, TMEM71, TMEM98, TMPRSS11E, TMPRSS15, TMSB10, TMSB4X, TMT1B, TNFAIP2, TNFRSF13C, TNFRSF19, TNFRSF1B, TNFRSF8, TNFSF13B, TNFSF15, TNIK, TNIP3, TNN, TNNT3, TNS3, TNXB, TOMM20, TOP3B, TOR4A, TP53I3, TP73, TPTE2, TRABD2A, TRAM2, TRAPPC4, TRDMT1, TREM1, TRIB3, TRIM13, TRIM36, TRIM47, TRIM9, TRMT2A, TRO, TRPM6, TRPS1, TRPV4, TSC22D3, TSEN2, TSHR, TSPAN11, TSPAN12, TSPAN14, TSPAN15, TSPAN7, TTC13, TTC21A, TTC23, TTC39A, TTN, TUBA1A, TUBB2A, TUBB2B, TUBB4A, TWSG1, TXK, TYMP, UBC, UBD, UBE2O, UBL3, UBR7, UCHL1, UGT2B15, ULBP1, UNC5B, UNKL, UQCRH, USO1, USP18, USP44, USP45, UST, UTP20, UVSSA, VASH1, VASH2, VASP, VCAM1, VCAN, VCX, VEGFA, VLDLR, VMO1, VMP1, VNN2, VPREB3, VPS51, VSIG10L, VSIG4, VWA5A, WARS1, WDR19, WDR20, WDR31, WDR44, WDR72, WDR81, WDR90, WFDC2, WHRN, WIPI1, WNK2, WNK3, WNT1, WNT16, WNT5A, WWC2, WWOX, YBX3, YOD1, YPEL1, YPEL4, ZBED6, ZBTB10, ZBTB16, ZBTB26, ZBTB32, ZBTB46, ZBTB7C, ZC3HAV1L, ZCCHC24, ZDHHC15, ZDHHC2, ZDHHC23, ZEB2, ZFHX4, ZFP36, ZFYVE28, ZNF165, ZNF222, ZNF233, ZNF239, ZNF267, ZNF385A, ZNF391, ZNF410, ZNF423, ZNF430, ZNF451, ZNF469, ZNF471, ZNF503, ZNF516, ZNF544, ZNF577, ZNF581, ZNF618, ZNF621, ZNF626, ZNF677, ZNF74, ZNF780A, ZNF80, ZNF823, ZNF84, ZNF880, ZP1, ZPBP2

Column: JHA2-3-804-s003.xlsx-data_4-supplementary_data_4
Caption: We investigated the transcriptional expression of **1**  Supporting information  Click here for additional data file
Genes (127): ABCF1, ACOXL, AIM2, ALDH1A3, ANXA1, ARHGAP9, BCL6, BIRC5, BLVRA, BSG, CCND1, CCR5, CD52, CD53, CEP55, CHRNA6, CLEC2B, CLIP4, CRBN, CTAG1B, DEPDC1, DIRAS1, EMC9, ETV4, FAM171B, FCMR, FLNB, FNBP1, FOS, FRK, G6PD, GAPDH, GGH, GOLGA8S, GPI, GUSB, IFITM1, IKZF1, IKZF3, IL6, IRF4, ITGB7, ITPRIPL2, JPT1, JUN, KIF1C, KPNA2, LAIR1, LTBP1, MLLT11, MTMR14, MYB, MYC, MYO9B, NAP1L5, NMRAL1, NRN1, PAX5, PBK, PLEK, POMT1, PRR11, PSMA1, PSMA2, PSMA3, PSMA4, PSMA5, PSMA6, PSMA7, PSMA8, PSMB1, PSMB10, PSMB11, PSMB2, PSMB3, PSMB4, PSMB5, PSMB6, PSMB7, PSMB8, PSMB9, PSMC1, PSMC2, PSMC3, PSMC4, PSMC5, PSMC6, PSMD1, PSMD10, PSMD11, PSMD12, PSMD13, PSMD14, PSMD2, PSMD3, PSMD4, PSMD5, PSMD6, PSMD7, PSMD8, PSMD9, PSME3, PTPRK, RCN3, RFC3, RNASE6, RNFT2, SEMA4A, SHROOM3, SKA2, STAT3, TBC1D16, TBP, TCF7, TEX14, TEX9, TLR4, TMEM107, TNFRSF13C, TSPAN7, TUBA1A, TUBB, UGT3A2, VCP, XAF1, ZFP91, ZNF143

Column: JHA2-3-804-s003.xlsx-data_5-Supplementary_data_5
Caption: We investigated the transcriptional expression of **1**  Supporting information  Click here for additional data file
Genes (43): ACTB, ALDH1A3, ANXA1, B2M, BIRC5, BSG, CCR5, CD52, CEP55, DEPDC1, FNBP1, GAPDH, GGH, IFITM1, IKZF1, IKZF3, IL6, IRF4, ITGB7, JPT1, KPNA2, LAIR1, MLLT11, MYB, MYC, NRN1, PAX5, PBK, PRR11, PTPRK, RCN3, RFC3, RNFT2, SKA2, TBP, TEX14, TEX9, TLR4, TMEM107, TNFRSF13C, TSPAN7, TUBA1A, XAF1
